Paper: PMC5867904
Source: Rummagene, which extracts columns of genes from supplementary tables. Genes are given as human symbols even where the study used another organism, and not in the table's order.

Column: v1.xml-TABLE_I-Gene
Genes (9): BMP2, GAPDH, MYOF, RUNX2, SNAI1, SNAI2, SRC, TNFSF11, TWIST1
